Paper: PMC2989769
Source: Rummagene, which extracts columns of genes from supplementary tables. Genes are given as human symbols even where the study used another organism, and not in the table's order.

Column: JEM_20101321.nxml--HUGO_name
Caption: cochaperone AHA-1, Hsp70/Hsc70, and one Hsp40 cochaperone (DnaJa1), as well as several proteasome subunits (**Table I**)  Proteins copurifying with AID-Flag-HA from Ramos B cells identified by mass spectrometryHSP90AB1HSP90AA1HSPA8HSPA6AHSA1DNAJA1PSMD2PSMD1PSMD6PSMC2
Genes (10): HSPA6, PSMD6, PSMD2, PSMC2, AHSA1, DNAJA1, HSP90AA1, PSMD1, HSP90AB1, HSPA8
